Gene lists read by software from the paper's tables and supplementary files (Rummagene). Names were converted to human gene symbols, whatever the organism studied; row order is not kept.

Genes (15): AKAP12, CDH13, CDKN2A, CLDN11, DAPK1, GFI1, GPX7, GSTM2, GSTM3, IL1B, IRS2, MLH1, NTRK2, NTRK3, SST
Column: ijms-26-11704.nxml-Table_1-Classification

Paper: PMC12692525
